Paper: PMC4868626
Source: Rummagene, which extracts columns of genes from supplementary tables. Genes are given as human symbols even where the study used another organism, and not in the table's order.

Column: v1.xml-Table_1-Gene
Genes (10): CTDSP2 CTNND1 CTSL FEZ2 IGFBP5 PPP1CC RCOR1 RNH1 SERPING1 XPO1

Column: v1.xml-Table_1-Gene_1
Genes (7): ANXA1 FURIN GLRX LYZ P3H4 PARP1 RHOH
